Paper: PMC10964668
Source: Rummagene, which extracts columns of genes from supplementary tables. Genes are given as human symbols even where the study used another organism, and not in the table's order.

Column: 13053_2024_Article_276.nxml-Table_1-Hereditary_tumor
Genes (5): LIAS, FAP, CDKN1C, VHL, NF1

Column: 13053_2024_Article_276.nxml-Table_1-Causative_gene
Genes (5): VHL, RET, TP53, APC, NF1
